Source: Rummagene, which extracts columns of genes from supplementary tables. Genes are given as human symbols even where the study used another organism, and not in the table's order.

Genes (1868): RPL14, ACAN, AHCY, LYPD8, MMUT, CD86, SELPLG, MPHOSPH8, RNASE10, UNC5D, NPL, GUCA2A, PAPPA, SCPEP1, MAMDC2, PACS2, SMAD3, SUSD4, GMPR2, F9, EPS8L2, CALB2, NUDT5, PADI4, CD99L2, CLEC5A, SAXO6, GRAP2, EPHB6, MZB1, FLT3, CANT1, CD302, SERPINB5, NT5C, CCDC50, ERBB4, HLA-DRA, SEMA4C, ITIH1, HSBP1, CXCL9, ODAM, CXCL13, CD22, VGF, ADAM23, HEPH, ENG, FCN1, CX3CL1, GFRA1, DCTPP1, DSCAM, TMPRSS15, XPNPEP2, FCRL1, SIGLEC6, REG3A, CCL22, LEPR, PSMD9, CBLIF, SKAP1, STC1, DKK3, FABP1, FOLR2, FGF21, IGFBP6, TIPE2, CD7, CLC, FUT8, COL6A3, ANKRD54, SERPINA1, GBP4, SCARA5, CRIP2, IFNLR1, RABEPK, CD300C, SELP, IL33, DKKL1, SLC16A1, AMY2A, RRM2B, SUGP1, CLSTN2, CHMP1A, MTUS1, HRG, IL7, ADGRB3, MITD1, IL22, FCGR2B, SFRP1, CCDC134, SNAP25, GNPDA1, CDH3, PRSS2, VWC2, HYOU1, PILRA, DLK1, SLAMF8, LAMA4, PTX3, REN, PF4, ANXA2, PLA2G7, TXNDC9, LHB, AKR1C4, CLEC4A, LGALS8, PMM2, PCDH12, SIGLEC1, TOR1AIP1, PTPRK, PDCD1LG2, GLRX, AKT3, CD2AP, SHPK, ASRGL1, HPSE, TST, CRIPTO, LILRA3, FABP2, TNFRSF17, USP28, EPPK1, APPL2, GPC5, LTBP2, PLXDC1, VEGFB, CFI, NT5C3A, CCL5, KLK3, IGFBPL1, SAMD9L, HLA-E, VASH1, RSPO3, DUSP29, HAGH, SIGLEC7, PSRC1, FOLH1, PAM, PI16, TLR4, SMPDL3A, SPRED2, FSHB, ARB2A, CELA2A, SH3GLB2, VIT, GP5, GMFG, PTGES2, SIL1, PTGR1, IL18, FCRL6, IL1RAP, AKR7L, SV2A, PECR, TBCC, CD209, ATXN3, MILR1, C1QA, INSL4, MUC2, CXCL11, RHOC, C1R, ACY1, IL17RB, PDIA4, LRG1, HMCN2, SOD3, RAD23B, PRDX5, BSG, TALDO1, CDA, EFEMP1, CFH, IGSF9, PCDH7, TACSTD2, CPE, LDLRAP1, CD74, F11, CSF1, NOS1, OXT, AOC1, OMD, SULT2A1, PLSCR3, PLA2G1B, S100A11, FCN2, ECM1, CST3, SIAE, UBXN1, MGLL, IDS, SCG3, OPTC, PDGFC, NOTCH2, TTF2, SERPINE2, ST6GAL1, FXN, PKD2, LXN, AMN, IL32, LRRC37A2, ACP1, MRC1, COL9A1, F7, TCTN3, ADAMTS13, RIDA, HSD17B14, PRDX1, PLG, ATG4A, LRRC25, HDDC2, CCL7, LRP11, FCRL3, CACNB3, NOMO1, SPINK2, CPB1, CSF3R, TP53, SORCS2, FAM20A, MAN2B2, WWP2, CTRB1, PEAR1, ISM1, CD58, CPA1, C2CD2L, LAMB1, LCP1, MERTK, FHIT, S100A13, GPNMB, TNFRSF9, NXPH3, FAM13A, CALCOCO1, LGMN, CCL21, THY1, RILPL2, CD46, CFB, SEPTIN8, LTB, CD80, GGT1, TNF, PGLYRP2, SMOC2, MAVS, ANGPTL1, LGALS1, SORD, AGRN, A1BG, BLMH, PKLR, TWF2, NTRK3, SPINT2, CRNN, PRSS53, SPINK1, LILRB1, CPB2, COCH, TEX101, SIRPB1, ANPEP, LBP, UXS1, NHERF2, CWC15, TNFSF11, OGFR, C19orf12, INHBC, ITGB6, CBS, LTBR, CD300LF, VSNL1, DCC, CCL11, ACE2, PTRHD1, RAB2B, CDNF, AOC3, F10, NHLRC3, CD5, GPHA2, C1QTNF6, PAEP, PZP, TIMP2, RNF149, ADA2, CLSTN3, LSP1, TCN1, CPXM2, OBP2B, SCLY, MRI1, MYOM3, AHNAK2, FGA, IGDCC4, REG3G, RECK, ROBO2, VEGFA, SLC39A14, GSN, TFPI, PPM1F, POMC, TCOF1, NIT2, GIMAP7, RNASE6, TPMT, GPA33, SCGB1A1, LCN2, FOLR3, TMEM25, AGRP, TFRC, FKBP5, CETN3, RNF43, TIE1, ADAM12, CNTNAP2, DNAJC6, CHAD, IL12B, YES1, C3, APOF, CD84, AARSD1, ASAH1, ADAM9, B4GALT1, GRN, CSPG4, PON1, STK4, PM20D1, ISLR2, CES3, MAPKAPK2, SDC1, RSPO1, PRG2, SYAP1, F11R, DTYMK, LILRB5, ADGRD1, SERPINF2, CEP112, THPO, IRAK4, PALM2AKAP2, CTSH, PLB1, HEBP1, IL33R, TNFRSF10B, BCHE, FABP9, CLEC14A, RELT, RTBDN, CCL14, XG, AK2, SSC5D, ICAM5, LCAT, TNXB, NAA80, AMBP, ACADSB, SFTPA1, DBNL, CHGB, TGFBR2, ULBP2, DARS1, SEMA3F, CRELD1, CRTAC1, TIMP1, CTRC, RAB6A, VWA1, APOM, IGHMBP2, SEMA6C, KITLG, IL19, MYDGF, SEC31A, RAB11FIP3, SDK2, TXN, TG, TMPRSS11D, RGMA, FOXJ3, VMO1, FGFR4, IL15RA, TMPRSS5, ABO, BCR, SPARC, FBLN2, FST, LAIR1, ART5, BTN2A1, CEP43, MPO, FBP1, HSPB1, CLEC7A, CLEC1A, APEX1, CD27, GZMH, NUCB2, ROR1, MMP1, NINJ1, CD83, SMPD1, FETUB, CEACAM19, IL10RA, DOK2, GGACT, IL1R2, SERPINB9, NMNAT1, TFPI2, ST13, RBKS, LRPAP1, DOC2B, QSOX1, CCL24, SEMA7A, LILRB2, ELN, CD300E, CEACAM20, TEF, ADAMTSL5, MTIF3, PGA4, CCS, DPP10, GFAP, DDHD2, BID, PRKG1, L1CAM, SHH, PKN3, GALNT10, IL6ST, TGM2, CD207, PSME2, HGF, KIR3DL2, CD48, GPR37, PTPRF, SEL1L, WFIKKN1, LYZL2, FKBPL, CNTN3, LCN15, STX8, CD244, ARSB, KLKB1, ADGRE5, TTR, TPP1, ADAMTSL2, SCGN, ITGB7, LEFTY2, GORASP2, DNAJB6, PYY, SFTPA2, CD164, CD79B, C2orf69, SERPINC1, FOXO1, DPP4, LRIG3, VNN1, F2R, MAPK13, APOBR, MFAP5, ERI1, CGREF1, SCGB3A2, GBP2, PTN, ANGPTL7, CLU, MINK1, TPK1, CTBS, C5, APOC1, GNLY, ZP3, VSIG2, LRRC38, TACC3, CAPS, AKR1B1, EHD3, ERBB3, ENO2, FGFR2, ESYT2, SLC27A4, HIP1R, CERT1, TGFB1, ALDH1A1, CXCL5, C1QTNF5, MUC16, SPINK8, TCN2, BAIAP2, BGLAP, ERBB2, CFHR5, ENAH, FOLR1, MIF, PVALB, RNASEH2A, CLEC12A, LACTB2, OSMR, HPCAL1, APOA1, ADM, AMOTL2, CCL17, NRTN, MDGA1, OCLN, SERPINA9, CD8A, GIPC2, MTHFSD, CD38, PER3, TIMD4, SNX15, ALCAM, MEGF9, CA6, STX7, KIR2DS4, NAGPA, PMVK, ESM1, CNTN5, SRPX, OTOA, CLIP2, SH2D1A, ADAMTSL4, CD163, MECR, SNED1, SELENOP, VWF, IL17D, XCL1, SERPINA5, CTSC, CA3, PRDX6, DTX3, DMP1, TDP1, IDO1, NME3, TNFRSF21, GPC1, TFF2, CD200R1, IL7R, KLRK1, CLUL1, PLAT, CLEC4G, NELL1, MDH1, RNASE4, BMP10, PCOLCE, APOA2, TJAP1, SERPINE1, FLT1, MICALL2, ECE1, CD6, GC, DHRS4L2, EFCAB14, KAZALD1, RETN, BIRC2, CD200, PDIA3, CFHR2, ICAM2, MUC13, PCDHB15, CELA3A, UROD, COL4A1, CD1C, SNX18, SNX9, CXCL14, EPO, NPHS1, NFKBIE, PTPRR, WFIKKN2, PRG3, DDAH1, FGF5, PROK1, PTS, EIF5, TSPAN15, TMED8, TSPAN8, TNFRSF8, KIT, SCAMP3, PRTN3, SEZ6, RET, CD248, SFTPD, PIGR, BTC, TGFA, CEACAM1, KLRB1, RBM17, SSC4D, AGT, TBC1D17, SNX2, MANF, ITGBL1, DAPK2, SLAMF1, CD55, GFRAL, RILP, REG1B, COL5A1, CD226, HS3ST3B1, LPO, LAMP2, ITPR1, PSMG3, VTI1A, CD160, ADAMTS16, CD300LG, PARP1, FCGR2A, PPL, CYTL1, CD28, XRCC4, CASP10, NADK, GUSB, EDAR, LONP1, NRP2, TBC1D23, CPPED1, RARRES2, AMPD3, CD69, SDCCAG8, TNFSF13B, SSNA1, ENO1, CEP20, TNFRSF13B, CSF2RB, ERN1, FBN2, PDE5A, PXN, KLK13, GRK5, CD72, UPB1, SCGB3A1, PLA2G10, CXCL1, MMP8, IGF1R, OSCAR, CTSO, TIMP4, PRCP, DNM1, LAMP1, ASGR1, TIGIT, PDZK1, LGALS3BP, ACYP1, PODXL, ADH1B, ITGAM, PCDH9, C9, UBE2L6, TNFRSF12A, PINLYP, WFDC12, LIPF, CD40, IGFBP2, CASP7, TLR1, EGFR, SCRN1, LILRA6, SPINT3, FUCA1, SPRY2, PYDC1, MEGF10, KLK8, ST3GAL1, CES1, C1RL, GM2A, PON3, BCL2L15, JAM3, TYRO3, SERPINH1, RNASET2, NEO1, TNC, NTRK2, REG1A, ERP44, ACRBP, DSG4, TNFAIP2, FURIN, NOS2, GMPR, ACE, CCDC80, ATRN, GSTM4, CCL3, CLEC11A, AFAP1, TREM2, NHERF1, RAB33A, CDHR2, SCARB2, DPEP1, CTHRC1, PRND, ECHDC3, NPY, FGFBP1, MAGED1, PTPRC, CHLSN, GCLM, VEGFC, UMOD, CTSZ, OGA, TGOLN2, CHI3L1, ENDOU, RALB, YOD1, MINDY1, HJV, CHL1, ZBP1, TPR, C1QTNF9, MYOM2, IL18BP, CYB5R2, ERMAP, FABP6, PCBD1, FES, DPY30, IL20RA, FGFBP3, ANXA11, S100A4, CENPF, STAB2, AP1G2, CELSR2, AMIGO2, CTRL, MMP12, VNN2, KLK7, GIT1, AFP, HYAL1, HSDL2, PAFAH2, CXCL10, EGFL7, NPTX1, RARRES1, CCL8, ADAMTS8, CA9, LECT2, EREG, CFP, DYNLT1, STAT2, LY75, PRSS27, VSIG10, NAPRT, FKBP14, PILRB, MEGF11, CXCL12, REG4, BPIFA2, SULT1A1, APRT, TBCA, FTCD, MDK, NUDT16, RNASE1, CALB1, CTSL, GAS6, PNLIPRP2, FABP5, IGBP1, CD101, S100A12, EDN1, SERPINI1, ROBO4, LPCAT2, GSTA1, PGLYRP1, PRKAR2A, VSIG4, ADGRG1, BOLA1, QPCT, CHIT1, SIGLEC5, CEACAM21, ITM2A, GZMA, ITGA2, DCBLD2, CALCOCO2, UBAC1, VSTM1, ADAMTS4, PIK3IP1, ALPP, ASPN, SCARF2, FGR, PIK3AP1, INHBB, STAMBP, CCL19, FSTL1, CLEC6A, CNPY4, LGALS3, DCXR, CR1, BST2, EXTL1, MAPK9, SPINK4, IGFBP7, ADAM8, UROS, WASF1, DPEP2, SDC4, TNFSF8, SLMAP, CEACAM16, CCL26, PRSS8, NOTCH3, IL10RB, KIRREL2, IL36G, TNR, FCRLB, SETMAR, CA2, EIF4G3, IST1, PTPRH, NFKB1, BLVRB, HAVCR2, HEXIM1, IL2RA, WFDC2, ATXN10, MAD1L1, MCEMP1, CXCL6, CD274, VCPKMT, NPTX2, CCER2, GNPDA2, HSPA1A, IL17C, MOG, TRIM5, EPHA1, ALDH5A1, ENTPD5, SUSD2, HMBS, GSTP1, CTSB, BTN1A1, SAA4, TNFSF14, LRRN1, KLRF1, APP, RLN2, TAFA5, ARG2, VSIG10L, IDUA, CEP152, COL24A1, HMOX2, KIR3DL1, TYMP, TPSAB1, MMP3, ITGB2, GNAS, PHACTR2, SLITRK1, CILP, SERPINF1, DIPK2B, THOP1, APCS, TDRKH, CC2D1A, KLK15, LYPD3, IGSF3, AHNAK, PHYKPL, ENPP7, CPVL, PLA2G15, SERPINA11, BTN3A2, CCL28, MGMT, VASN, CHCHD6, SFRP4, SERPINB8, IL36R, CCL18, SIGLEC10, ACHE, NPPB, ICAM3, PADI2, PRDX3, IL4R, S100A14, DNPEP, CXCL17, GPRC5C, LYVE1, PSG1, CRIM1, CA13, CD4, F3, OSTN, C8B, PROC, BMPER, CTSD, IL31RA, SERPINI2, HSPA2, IL1RN, TREML2, COMMD1, PI3, GLO1, SYTL4, CCL27, PFKFB2, AGER, FAM3B, GAL, CALCB, BCAM, PLIN1, CRYZL1, KLK6, RBP2, FXYD5, WASF3, CHRDL2, TSPYL1, APOA4, CFHR4, SHBG, TEK, COL15A1, LY96, CST6, TP53I3, TNFRSF14, NUDT2, CDH5, SELE, PEPD, CRHBP, LPL, CD276, HBQ1, ACADM, CD36, NPC2, SPON2, HS6ST2, SPON1, ACTA2, SEPTIN9, DDR1, ENPP2, CTSV, RWDD1, SOD2, PSTPIP2, SPAG1, NUB1, COQ7, PRRT3, CES2, ROBO1, ASAH2, PXDNL, IFIT3, DDI2, MANSC4, CHCHD10, BANK1, EFHD1, RBP1, C1QL2, BPIFB2, PLTP, EIF2AK3, FCAR, ARHGEF5, IL16, TIGAR, FABP3, SOST, PLXNA4, SLITRK6, PLCB2, M6PR, LGALS9, GZMB, IPCEF1, GP6, IFNGR2, SERPING1, CCL23, CDH23, IL17F, CXADR, DECR1, CIAPIN1, OGN, PRTFDC1, GLB1, FCAMR, ELOA, ADAM15, NIT1, TRIM25, NCR3LG1, LTA, RASSF2, CPA4, FCER2, CBLN4, KEL, TRDMT1, TXNDC5, GGT5, PARD3, TPSD1, TGFBI, PSME1, P4HB, MBL2, F2, MXRA8, PLA2G2A, AAMDC, CLEC10A, MAP2K1, PRSS22, VEGFD, TSPAN1, TGFBR3, NCAM1, ERC2, AHSG, VAV3, ESAM, PSCA, CRADD, TNFRSF11A, NPTXR, EGFLAM, SEZ6L2, IFI30, APOD, CRYBB1, LYAR, IL1R1, F12, NCR1, PCSK7, TLR3, HSPG2, ARL2BP, NSFL1C, HS6ST1, PTPRB, IL5RA, EPHA2, ANXA3, PLXNB2, IL10, ATOX1, CA4, HS1BP3, KIF1C, TXNDC15, ACOT13, SF3B4, COL28A1, DRAXIN, SPESP1, SIRPA, NID2, VAMP8, CLGN, INPP1, KRT5, FAP, MEP1B, PROCR, OPHN1, GOLM2, MCFD2, MAX, MSLN, IFNAR1, AXL, CRTAM, DRC8, PRELP, ADIPOQ, PALM, CLEC1B, PTH1R, PLAUR, REEP4, B3GNT7, HADH, ARG1, CCL16, CDCP1, LILRA2, PPP1R14A, PDIA5, GFER, CEACAM5, CLEC4M, EIF2AK2, CPXM1, VCAM1, PDCD6, CTSE, GASK1A, ELAC1, FSTL3, GHR, MLN, HRC, PDGFA, CST7, CRH, TMEM106A, WFDC1, CEACAM8, RPA2, OLFM4, TNFRSF6B, BAG3, TRIM40, FGF2, SGSH, SPINK6, PGLYRP4, MARCO, CD70, PBLD, CPM, MST1, YAP1, LIFR, CDH15, PDGFRA, IL36A, SORT1, GGH, GGCT, CTSS, SUMF2, TK1, FGFBP2, GFRA3, GPR158, CD59, RBP5, LAYN, DTD1, COL3A1, RANBP1, KLB, VSIR, IL17RA, NELL2, ADD1, LGALS4, CLEC4D, RNASE3, CDHR1, CTSF, NECTIN4, MCEE, FLRT2, TINAGL1, CST1, VCAN, PLIN3, CD5L, CLIC5, OMP, PIBF1, MMP7, PARK7, IDI2, IGSF21, GLA, LTA4H, DNPH1, CPA2, CRISP3, LPA, CLEC4C, ANGPTL3, CD40LG, GATD3, ABHD14B, CSF1R, DSG3, ACP5, DNMBP, IMPA1, SH3BP1, VAMP5, HPGDS, NAAA, NUMB, RPE, TF, SWAP70, PPBP, TXNRD1, MSRA, PCSK9, ZFYVE19, PRAP1, MYOC, MIA, CHMP6, KLRD1, CD34, GSR, ZBTB16, NID1, DXO, HMOX1, CARHSP1, NECTIN2, C1S, CXCL8, MPI, NAGK, DNAJC21, ITGA11, BCAN, SLITRK2, GPIHBP1, FAM3D, ENPP5, COMP, CA5A, IL18R1, PAMR1, LZTFL1, OMG, CD177, TMEM132A, CCN1, GIPC3, SERPINB1, SESTD1, TNFRSF1B, NMI, CPOX, ACAA1, POF1B, GALNT5, SPP1, VSTM2L, FCRL2, ADAM22, NBN, GPD1, C7, CCL4, CXCL16, TNFSF13, GDF15, EBAG9, TIMM10, ACRV1, PAG1, C6orf58, TRIM21, CCL25, NAP1L4, SNCG, TNFRSF11B, SPINT1, HDGF, CCN3, ENTPD6, HCLS1, CRYM, CD63, EPHB4, PGD, MCAM, SHMT1, NCAN, WARS1, LILRA5, FAS, NBL1, PENK, MSTN, ASPSCR1, APBB1IP, PCDH17, GAGE2A, TYRP1, DFFA, MME, ITPA, S100A16, ITGAV, IL12RB1, PLXDC2, SLA2, TNFRSF19, KLK11, ADGRE1, SPRR3, SUSD1, SERPIND1, FCER1A, COMT, GRP, BPIFB1, CST5, ANGPT1, CDSN, CRACR2A, BNIP3L, NT5E, FASLG, ARFIP1, ASGR2, LTBP3, LAMP3, LRTM2, AMY2B, ITIH4, ICOSLG, FABP4, DPP6, PSAPL1, SHISA5, TREH, FUOM, LAIR2, OLR1, GOLGA3, IL34, DKK1, MAP2, INPP5D, TNFSF12, TSC22D1, SERPINA7, FRZB, OPLAH, RGMB, RBPMS2, BACC1, PCDH1, CA14, NCF2, ARHGAP25, CD33, EGLN1, SEMA4D, FNDC1, DNAJA4, MEPE, DSG2, SLIT2, CDC27, GALNT2, FLT4, DNER, CAMKK1, NEXN, ITGB5, MAP4K5, APOE, PDCD5, ENO3, GLT8D2, EDA2R, ICAM4, TGFB2, CNTN1, GP2, NRP1, TNFAIP8, FKBP4, FAM3C, CAPG, MATN3, PDZD2, ACOX1, ENPEP, FGL1, BIN2, RABGAP1L, INSL5, SCN4B, ATRAID, ENSA, GBP1, CASP9, DPT, ARHGEF10, ADH4, MMP10, OSM, CLPS, DSC2, CEP170, ACVRL1, TNFRSF10A, CCN4, CKAP4, LUZP2, ECHS1, DLL1, ADGRE2, GAS2, ANGPT2, CMC1, GP1BA, CDH17, SPARCL1, PROS1, SCARF1, KLK10, SPINK5, ITIH3, PTPRZ1, VAT1, THBD, CA1, BOC, SERPINB6, CEACAM6, GLRX5, PSAP, ENPP6, HGFAC, GP1BB, CRISP2, WNT9A, SUOX, AIF1L, GDNF, DDC, PLAU, AGR2, GSTT2B, PPP2R5A, SIGLEC8, SPTLC1, MTHFD2, FGF23, LILRB4, IMMT, SERPINA4, PLXNB3, BCAT1, ADA, EDDM3B, GRHPR, PPCDC, PRKAB1, IGSF8, KRT19, PRTG, B4GAT1, IL22RA1, MSR1, DKK4, DBH, IL6R, CLEC3B, EVI5, GALNT7, CASP8, MELTF, RTN4R, ADAMTS15, LRIG1, BRSK2, ARHGAP45, GCHFR, AREG, EPHA4, AGXT, C1orf116, EFNA1, AFM, TIMP3, KLK12, VWC2L, CIT, NCS1, ANGPTL4, FAM171B, SIGLEC9, KLK4, GRIK2, IGF2R, CSF2, GSTA3, APOH, THSD1, MMP9, PRR4, ACP6, TPPP3, THBS2, EZR, SMOC1, CRYGD, ATP6V1G2, ACY3, CASP3, TCL1A, CAT, TOP2B, CA12, PLA2G4A, CRELD2, KIR2DL2, FKBP1B, MASP1, EGF, MFAP4, CCL2, CEMIP2, ANG, IFNGR1, CCL20, MET, CFD, FIS1, CCN2, SERPINA3, PTK7, IQGAP2, CCL13, STX16, SERPINA12, MATN2, CNDP1, GFRA2, KYNU, ITGA6, HBZ, ECI2, CPQ, C1GALT1C1, DDT, AIF1, SUMF1, TNFRSF13C, COL2A1, TRIM58, WIF1, TNFSF10, ITIH5, SPOCK1, FADD, NFATC1, DBI, PTPRN2, METAP1D, SLAMF7, GHRL, SIRT2, CHAC2, EFNA4, BTD, CDKN1A, F13B, EPHX2, COL1A1, SLC39A5, PPP1R14D, THBS4, BMP6, LY6D, THTPA, SLAMF6, CD14, NFE2, ORM1, ARSA, KLK14, MAN1A2, SNAP29, KLK1, IL13RA1, ATP5IF1, TFF3, NTF3, SLURP1, ANKMY2, CR2, CNTN4, SEZ6L, FN1, RIGI, LY9, ANXA5, CALCA, CHGA, SOD1, GCNT1, MOCS2, KDR, NRCAM, WASHC3, MTSS2, ENTR1, DGCR6, TFF1, CSF3, RP2, DAPP1, KHK, FCGR3B, ICAM1, MVK, LRRFIP1, CLMP, SLC4A1, PVR, HEG1, BST1, PLEKHO1, MEP1A, HAVCR1, PON2, NFU1, LYSMD3, CD164L2, MFGE8, RAB44, CDH6, S100G, MSMB, CDON, KIR2DL3, PDGFRB, CREG1, CDHR5, PTPRS, NOTCH1, TNFRSF1A, COL18A1, USP8, CNTN2, C1QTNF1, ALDH3A1, KIAA0319, SAT2, PTPRM, RTN4IP1, CD300A, APOL1, HNMT, LAG3, COLEC12, IGFBP3, GALNT3, CEP85, NAGA, LRCH4, VTCN1, ITGAL, CDH2, SELL, BLNK, GPR15LG
Column: medi-104-e45066-s001.xlsx-a-Unnamed_5

Genes (92): ADGRD1, TPK1, MPO, XPNPEP2, MAGED1, PAG1, GALNT7, CNTNAP2, MATN3, CD160, MANSC4, CHGB, TNFSF10, CLEC4G, CCL21, DSG2, PRKAR2A, NAPRT, BTN3A2, SEMA4D, SERPINA12, FURIN, PDE5A, NXPH3, PF4, KIR2DL2, ST3GAL1, DARS1, YES1, TOR1AIP1, MAPK9, TNFRSF6B, SHPK, CNTN1, HLA-E, KIF1C, SUOX, LTB, RNASE4, SCRN1, IMPA1, TLR1, MAN1A2, OSCAR, TNFRSF12A, BTN2A1, PKN3, VAV3, IFNGR2, STAB2, REN, DOK2, TTR, CA12, ECHDC3, CCL19, RBPMS2, CELA3A, IL1R2, INSL5, IL7R, SORD, ADAMTS13, CAT, MEP1B, CDC27, RAB11FIP3, BMP10, IST1, GIMAP7, AIF1, TNFSF14, SNX18, CD14, F3, CRIP2, APOA1, GLRX, HS6ST2, PPCDC, AGER, LTA, KLK12, DHRS4L2, SSC4D, ATXN3, THSD1, FABP4, SUGP1, IDS, CPA1, FES
Column: medi-104-e45066-s001.xlsx-补充表2-Unnamed_16

Genes (95): F7, CLEC5A, AGER, CCL2, RNF43, CAT, PTPRR, NRP2, CD59, IL12B, CA6, PROCR, ELN, DUSP29, CFB, PON1, IL7R, IGBP1, TIMM10, FKBP14, BCAT1, CDSN, CD79B, PLA2G2A, CCDC50, CALB2, LGMN, VAT1, CST6, CA2, CD58, ATOX1, NFKB1, DBH, PYDC1, SEPTIN8, TLR3, SLC4A1, CRISP3, EFEMP1, C1QA, PGLYRP2, CHAD, IFNLR1, CAPG, PMVK, PCDH9, FCGR2A, CRTAC1, UNC5D, IGF2R, ITGAM, CD99L2, GCLM, ITGB2, IGSF21, ASGR1, TNFSF8, PIGR, HLA-E, REN, AOC1, XG, APEX1, ARSB, DGCR6, ST6GAL1, CNDP1, BAG3, HYAL1, PCSK7, GIT1, TPK1, GLO1, LTBR, PDCD5, NEO1, TNFSF14, F9, TIGAR, CLEC1A, SMPDL3A, HLA-DRA, FABP5, BTN2A1, IL18, ENPP5, NUCB2, KEL, CDCP1, CXCL14, ADGRD1, BTN3A2, AGR2, NECTIN4
Column: medi-104-e45066-s001.xlsx-result2-Unnamed_15

Genes (86): CD160, NECTIN2, KLRC3, HLA-DMB, CD8A, NOX1, KRAS, CLEC2B, NCR3, LRP1, NCR2, CD209, S100B, LILRB3, AGER, SFTPA1, KIR3DL1, S100A6, PRF1, S100A1, TAP2, SAA1, S100A12, CALR, CD247, STAT1, CYBB, TLR2, HLA-DRB1, HLA-DPA1, HLA-G, APP, HLA-E, HLA-DOB, HLA-DOA, SFTPC, ITGB2, CD8B2, HLA-B, LILRB1, KLRC2, BTN3A3, KIR3DL3, CD69, HLA-DPB1, HLA-DMA, SCARB2, S100A11, BTN3A1, CD36, CD226, B2M, NOX4, PLIN2, LILRA6, S100A13, KIR3DL2, PDIA3, HLA-F, KLRB1, KLRD1, HLA-DQA2, KIR2DL4, KIR2DL3, BTN3A2, KLRC4, HRAS, TLR4, KIR2DL1, SCARB1, HMGB1, HLA-C, KLRK1, LILRB2, BTN2A1, TAP1, IRF9, HFE, SFTPB, PSMB9, HLA-DQA1, JAK2, KLRC1, HLA-DRA, HLA-A, S100A4
Column: medi-104-e45066-s001.xlsx-Sheet6-TS_6_Details_of_other_proteins_interacting_with_the_four_targets_found_on_the_STRING_website

Genes (96): HLA-DQA1, CD209, KLRC4, SFTPB, SCARB2, KIR2DL1, SAA1, NCR2, ITGB2, STAT1, TYROBP, NRAS, TRIM21, SFTPD, HLA-DMA, HLA-DOA, CD8A, TIGIT, S100A4, LILRB3, KIR3DL2, TLR4, S100A12, SFTPA1, LILRB2, HFE, KLRC3, HLA-DPB1, PSMB9, PDIA3, HLA-A, CD36, CYBB, HRAS, SFTPC, TTR, PRF1, LILRB4, S100A1, LILRB1, S100A11, HLA-E, SCARB1, KLRC1, LRP1, HLA-DRA, KRAS, BTN3A2, SIGLEC7, CALR, LOC102723407, HLA-DQA2, HLA-C, KIR3DL1, MR1, KIR3DL3, S100A7, KLRK1, IRF9, KLRB1, MFGE8, LILRA6, S100A13, TAP1, APP, HLA-DOB, HLA-DRB1, TLR9, TAP2, PLIN2, NCR3, HLA-DPA1, CD247, XDH, DIAPH1, JAK2, TAPBP, KLRD1, B2M, HLA-F, S100A6, HMGB1, KIR2DL4, KIR2DL3, KLRC2, S100P, S100B, HLA-DMB, NOX1, CD8B2, TLR2, BTN3A3, HLA-G, NOX4, HLA-B, NECTIN2
Column: medi-104-e45066-s001.xlsx-Sheet6-Unnamed_1

Genes (103): CLEC2B, SIGLEC7, TLR2, HRAS, MR1, SFTPD, NCR2, NRAS, HLA-DPB1, TAP2, TRIM21, NOX1, HLA-DRA, LRP1, CD36, LOC102723407, CD8B2, CYBB, HLA-DQA2, SCARB1, HLA-G, TLR9, KLRD1, LILRB3, HLA-F, APP, LILRB2, KIR3DL3, CD8A, CD209, S100A4, ITGB2, SFTPB, LILRB4, SFTPA1, LILRA6, MFGE8, HLA-B, HLA-DOB, TLR4, BTN3A2, S100A12, HLA-DMA, HMGB1, TYROBP, PDIA3, DIAPH1, KIR3DL2, TTR, AGER, KRAS, CD69, KIR2DL4, B2M, NOX4, S100B, XDH, JAK2, CALR, HLA-DMB, SAA1, S100P, S100A1, KLRC4, CD226, HLA-DQA1, HFE, KIR3DL1, CD160, S100A11, TIGIT, STAT1, BTN2A1, LILRB1, IRF9, KIR2DL1, PLIN2, KLRK1, BTN3A3, HLA-DRB1, NECTIN2, TAPBP, BTN3A1, CD247, KLRB1, NCR3, S100A7, KLRC3, SCARB2, KLRC1, KIR2DL3, S100A6, HLA-A, SFTPC, KLRC2, HLA-DPA1, S100A13, TAP1, PSMB9, HLA-E, HLA-DOA, PRF1, HLA-C
Column: medi-104-e45066-s001.xlsx-Sheet7-TS_7_Proteins_for_enrichment_analysis

Paper: PMC12517900
